Paper: PMC10639111
Source: Rummagene, which extracts columns of genes from supplementary tables. Genes are given as human symbols even where the study used another organism, and not in the table's order.

Column: v1.xml-Table_1-Mitoribosome_Small_Subunit
Genes (15): MRPS15, MRPS18C, MRPS5, MRPS12, MRPS14, MRPS21, MRPS9, MRPS11, MRPS7, MRPS17, MRPS16, MRPS6, MRPS10, MRPS2, MRPS22

Column: v1.xml-Table_1-Unnamed_2
Genes (17): MRPS28, MRPS12, MRPS6, MRPS22, MRPS5, MRPS16, MRPS18C, MRPS24, MRPS9, MRPS17, MRPS15, MRPS7, MRPS11, MRPS10, MRPS14, MRPS2, MRPS21

Column: v1.xml-Table_1-Unnamed_4
Genes (13): MRPS35, DAP3, MRPS31, MRPS18B, MRPS26, MRPS25, PTCD3, MRPS27, CHCHD1, MRPS34, MRPS23, MRPS33, AURKAIP1

Column: v1.xml-Table_1-Unnamed_5
Genes (9): DAP3, MRPS23, MRPS33, MRPS25, MRPS34, MRPS26, MRPS35, MRPS27, MRPS31

Column: v1.xml-Table_2-Mitoribosome_Large_Subunit
Genes (26): MRPL11, RPL23A, MRPL1, MRPL13, MRPL14, MRPL10, MRPL4, MRPL32, MRPL34, RPL26, MRPL12, MRPL55, RPL7, MRPL18, MRPL16, MRPL21, MRPL3, MRPL2, MRPL20, MRPL17, MRPL33, RPL35, MRPL9, RPL17, MRPL15, MRPL19

Column: v1.xml-Table_2-Unnamed_1
Genes (27): MRPL11, MRPL4, MRPL30, MRPL12, MRPL47, MRPL13, MRPL23, MRPL27, MRPL2, MRPL9, MRPL19, MRPL10, MRPL28, MRPL22, MRPL32, MRPL16, MRPL24, MRPL17, MRPL18, MRPL14, MRPL33, MRPL3, MRPL34, MRPL20, MRPL21, MRPL15, MRPL1

Column: v1.xml-Table_2-Unnamed_4
Genes (24): MRPL37, MRPL44, MRPL46, MRPL58, MRPL49, MRPL42, GADD45GIP1, MRPL41, MRPL50, MRPL53, MRPL43, MRPL48, MRPL39, MRPL45, MRPL51, MRPL35, MRPL38, MRPL57, MRPS18A, MRPL36, MRPL40, MRPL52, MRPS30, MRPL54

Column: v1.xml-Table_2-Unnamed_5
Genes (23): MRPL49, MRPL50, MRPS18A, MRPL52, MRPL35, MRPL37, MRPL45, MRPL40, MRPL53, MRPL42, MRPL36, MRPL39, MRPL54, MRPL41, MRPL44, MRPL46, MRPL57, MRPL38, MRPS30, MRPL51, MRPL58, MRPL48, MRPL43

Column: v1.xml-Table_4-Assembly_factors
Genes (9): TFB1M, TRMT2B, METTL15, GRSF1, ERAL1, RBFA, YBEY, METTL17, NSUN4

Column: v1.xml-Table_5-Assembly_factors
Genes (17): DHX30, RPUSD3, NSUN4, NGRN, GTPBP6, GTPBP10, TRUB2, MPV17L2, TRMT61B, NDUFAB1, GTPBP8, MRM1, DDX28, FASTKD2, RPUSD4, MRM2, MRM3
